Paper: PMC3419070
Gene lists read by software from the paper's tables and supplementary files (Rummagene). Names were converted to human gene symbols, whatever the organism studied; row order is not kept.

Column: 1471-2121-13-15-S7.xls-Sheet1-Official_Gene_Symbol
Caption: centromere/kinetochore proteins is presented in Table 3 and a full list in Additional file **7**  Additional file 7Table S7. Top-ranking genes whose encoded proteins interact with the core centromere/kinetochore components  Click here for file
Genes (103): ZW10, CENPH, BUB1B, MAD2L1, CENPC, KNL1, HJURP, PLK1, MIS12, EIF6, CLASP2, MAPRE1, CENPE, NDC80, ANAPC7, SKA1, CENPA, VHL, AP2B1, PARP2, TRAF6, CEP126, HDAC1, RIF1, PSMA3, AP3B1, CBX5, ZWINT, CLASP1, SPC24, APC, CDC20, KIF2C, OIP5, RASA1, FBXO5, TUBA4A, E2F1, SGO1, CENPO, CENPB, AP4B1, CENPF, CCNA2, CENPT, PPP2R5A, RB1, SGO2, PPM1A, SPC25, BRF2, BRCA2, MIS18A, SPDL1, E2F4, BUB3, NDEL1, NSL1, MAD1L1, PTP4A3, PARP1, HDAC2, AMOTL2, PPP1CA, TTK, CDC27, AP1B1, TUBB, CDCA8, UBTF, MAD2L2, CENPV, DCTN1, ITGB3BP, INCENP, TGFBR1, GIT1, BLOC1S6, BUB1, RECQL5, TSC22D1, PPP2CA, PTN, KNTC1, YWHAG, MAD2L1BP, TP53, MAPRE2, PPP2R5D, BIRC5, CDC16, CBX3, DSN1, CCNB1, TNIK, CLIP1, PMF1, NUF2, AURKB, RCC2, ZWILCH, ERCC6L, NEK2

Column: 1471-2121-13-15.nxml--Gene_Symbol
Caption: the 64 core centromere/kinetochore proteins collectively as a query group (see Methods for details) [52,5**3**]  Top-ranking non-query genes whose encoded proteins interact with 64 core centromere-kinetochore componentsPARP2AP4B1CDC16CDC27ANAPC7FBXO5AP3B1PPP2R5DCBX5PPM1ARECQL5PPP2R5AMAPRE2BRCA2CCNB1AMOTL2KIAA1377AP2B1NINLCBX3TUBA4AMAD2L2PSMA3CCNA2APCAP1B1MAPRE1E2F4PLDNHDAC2PARP1CDC2PPP2CAUBTFNDEL1BRF2HDAC1PPP1CADCTN1TUBBTNIKGIT1E2F1EIF6RASA1RIF1PTNTSC22D1PTP4A3TGFBR1RB1VHLTP53TRAF6YWHAG
Genes (61): CENPT, CENPI, CENPE, SGO2, KNTC1, AURKB, PMF1, NSL1, CENPB, CENPH, CENPO, HJURP, CENPU, KIF2C, CENPV, MAD2L1, CENPK, NDC80, CENPM, CENPP, SPC24, SKA3, MIS18A, CENPQ, BUB1, MAD2L1BP, BIRC5, CENPF, NUF2, ZWINT, CDCA8, CENPC, RCC2, CENPL, CLASP2, CENPA, OIP5, TTK, BUB3, PLK1, MIS18BP1, ZWILCH, DSN1, ZW10, ITGB3BP, CLIP1, KNL1, SPDL1, SPC25, INCENP, ERCC6L, NEK2, BUB1B, CLASP1, CENPW, CDC20, MIS12, SKA1, SGO1, CENPN, MAD1L1

Column: 1471-2121-13-15.nxml--Notes
Genes (12): SKA3, CENPU, CENPS, ERCC6L, SKA1, OIP5, CENPW, SKA2, KNL1, CENPV, CENPX, ITGB3BP

Column: 1471-2121-13-15.nxml--Genes
Genes (107): PPAT, KIFC1, ITGB3BP, PTTG1, KIF2C, KIF20B, RRM1, OIP5, RNASEH2A, KIF14, CKS1B, EZH2, TSR1, RFC3, MRPL39, IGF2BP3, TOP2A, TYMS, SPAG5, DUT, BUB1B, CCNB2, CDC25A, PKMYT1, CDCA3, SMC4, CDC45, CENPE, SUPT16H, CDCA8, MCM4, PAK6, BLM, NUP205, GMPS, NDC80, UBE2C, CDC6, AURKA, FOXM1, ABCF1, TRIP13, CDK2, KIF11, DBF4, DLGAP5, NCAPH, SPC25, PCNA, TIMELESS, GINS1, NCAPD2, SMC2, ESPL1, NSD2, POLE2, TMPO, RACGAP1, WDR12, TTK, MELK, SKA3, CHEK1, PAXIP1, CKAP2, BUB1, CCNA2, GMNN, PLK1, HMMR, MAD2L1, TUBGCP4, TROAP, NEK2, TPX2, ARHGAP11A, CENPF, ASF1B, RFC5, HJURP, UBE2T, CTPS1, CDCA7, KPNA2, CDCA5, NUP155, NUP107, KNTC1, CDKN3, PSMG1, ZWINT, CENPA, MCM3, RFC4, NUSAP1, DDX39A, PBK, STIL, CENPU, CHTF18, LRR1, DTL, FANCI, CCNB1, TTF2, MCM2, MICB

Column: 1471-2121-13-15.nxml--Gene_Official_Symbol
Genes (54): PARP2, CDC16, AP2B1, TGFBR1, BRF2, DCTN1, GIT1, PPP2CA, PPP2R5A, PTP4A3, TUBA4A, RIF1, BRCA2, YWHAG, BLOC1S6, TUBB, PARP1, CBX3, PSMA3, CEP126, PPM1A, AP3B1, HDAC2, TNIK, PPP2R5D, CBX5, MAPRE2, CDC27, UBTF, MAD2L2, RASA1, RB1, HDAC1, AP1B1, AP4B1, PTN, TP53, ANAPC7, AMOTL2, E2F1, VHL, FBXO5, TSC22D1, E2F4, PPP1CA, CCNA2, NINL, NDEL1, EIF6, CCNB1, APC, TRAF6, RECQL5, MAPRE1

Column: 1471-2121-13-15-S1.xls-Sheet1-Official_Gene_Symbol_note_2
Caption: Several reviews have previously summarized known centromere/kinetochore proteins in human cells [7-**1**]  Additional file 1Table S1. Compilation of human centromere-kinetochore proteins  Click here for file
Genes (192): NUF2, CFDP1, ORC6, CENPU, MECP2, DYNC1H1, RACGAP1, PLK1, CENPH, MAPRE1, SKA1, PPP2R1B, ATRX, ERCC6L, CENPI, SMC1B, PPP1R12A, NDE1, PPP2R5E, CENPM, DYNC1I1, ORC2, CENPV, PPP2R5C, RCC2, HJURP, SUPT16H, DNMT1, ANAPC1, PPP2CB, ZWINT, DYNC1LI1, NUP98, NUDC, ANAPC16, SMURF2, DSN1, PINX1, SKA2, SUMO3, MAD1L1, CENPL, CENPB, RNF8, CENPF, SPC25, SUV39H1, AHCTF1, SEH1L, NCAPD3, TEX14, KANSL1, SPOUT1, DYNLT3, SIN3A, ZW10, AURKB, SEC13, DDB1, NUDCD3, RANBP2, NUP43, MAD2L1, STAG2, PSEN2, STAG1, SSRP1, PRP4K, SMC2, PAFAH1B1, ZNF397, NUDCD2, SMC1A, CLASP2, SMC3, MAPK1, BMI1, BUB3, CBX3, RASSF2, CLASP1, DIAPH3, SPC24, DNMT3B, BIRC5, PARP1, NCAPG2, RANGAP1, KNTC1, CDC16, MEAF6, SGO2, KAT8, FBXO28, DCTN1, NUP133, MBD1, MOB1B, NOAZFP, PPP2R5A, INCENP, ANAPC10, CDCA8, PPP2CA, CENPA, MIS12, CBX5, CENPT, PBRM1, CBX1, PSRC1, CENPN, ZNF276, NCAPH2, HDAC1, CENPQ, BUB1, ACTR1A, NEK2, DCTN3, AURKC, ZWILCH, STAG3, NCAPH, CHAMP1, AJUBA, MAD2L1BP, KAT2B, BOD1, SKA3, SPDL1, SUMO2, SGO1, NDEL1, SPAG5, CENPC, KNL1, OIP5, BUB1B, NDC80, MBD2, CENPO, PARP2, CDC20, NSL1, APC, RAE1, RAD21, KNSTRN, TP53BP1, CHD1, KIF2C, PHF2, CENPW, TPR, XPO1, ITGB3BP, PPP2R1A, DVL2, GPATCH11, TRIP13, EP300, CENPP, NUP107, BRCA1, REC8, PPP2R5D, CDC27, PHF6, KIF2B, NUP160, PEBP1, LRWD1, PSEN1, TOP2A, NCAPG, SMC4, CENPE, HDAC2, DCTN2, CCNB1, CTCF, TUBGCP2, MAPK3, PMF1, PPP1CC, TTK, PPP2R5B, CLIP1, CENPK, NUP37, NUP85

Column: 1471-2121-13-15-S5.xls-Sheet1-Unnamed_4
Caption: rank common co-expressing genes [48,49] (see Methods for details). As seen in Additional file **5**  Additional file 5Table S5. Top-ranking co-expressing genes retrieved by CoExSearch program  Click here for file
Genes (323): USP39, SPDL1, RRM1, KIF23, KIF18B, DEPDC1, NCAPD3, RFC5, PPP1R13B, CEP128, CKAP5, MSH2, MCM7, RACGAP1, WDHD1, CENPB, KIF14, HAUS1, SMC1A, CHEK1, CCDC34, TAF5, RANBP1, CDK1, LMNB1, SSRP1, CCT5, FBXO5, SNRPD1, DBF4, CDC45, RBM8A, RFC4, EXOSC9, CENPV, SNRPB, EXO1, TDP1, CLIP1, DNA2, LIG1, DNMT1, STMN1, SAE1, PCNA, CLASP1, CBX3, LRR1, CENPM, PRIM1, PSRC1, ZWINT, EXOSC3, NCBP1, BUB1B, ELAVL1, MCM2, PRR11, SAAL1, CKS1B, BRCA2, MCM5, SEPHS1, CDCA4, STIL, DNAJC9, CENPA, UCHL5, SACK1D, KIF4A, CENPN, RAE1, KNTC1, PARP2, CENPL, RFC2, SKA3, NCAPD2, NFATC2IP, NSD2, FIGNL1, BRCA1, WDR5, CENPK, ZWILCH, SKP2, CHAF1A, SPC24, CDCA5, SMC2, GMPS, CDC6, BUB3, MCM3, BIRC5, ECT2, RFWD3, PBK, NCAPG, MIS12, SYNCRIP, LSM5, PRIM2, CCDC77, RHNO1, RAD51AP1, CEP78, EIF2S1, NDC1, ORC6, POLA2, MAD2L1, DDX55, KNSTRN, RBM28, PAICS, TEX10, H2AZ1, PRKDC, ERCC6L, NUP93, TRIP13, FANCG, BARD1, MASTL, HYLS1, ARHGAP11A, EZH2, KIF22, NUF2, CCNB2, UBE2T, CCNE2, NEK2, DONSON, CKS2, TFDP1, PCLAF, MGME1, CKAP2L, KPNA2, CDC7, METTL21A, CDK2, TBC1D31, RAD18, TSR1, CENPC, SKA2, ATAD2, ILF2, TMPO, NUP155, PRC1, SERBP1, E2F8, KIF20A, RAD51C, CKAP2, NASP, FIRRM, KNL1, CCNA2, TMEM106C, SLBP, TUBG1, PRPF4, FBXO45, SKA1, TOPBP1, BRIX1, POLR2D, CDCA8, UHRF1, MND1, POLA1, NUP85, CENPT, GART, DEPDC1B, HJURP, NSL1, ORC1, SUV39H2, OIP5, NUSAP1, XPO5, C5orf34, CSTF1, MCM6, AURKA, CENPE, DTL, NCAPG2, CENPH, DHFR, G2E3, HAUS6, POLE3, SNRPA1, CCNB1, MAD1L1, TYMS, KIF15, TOP2A, CENPO, CTPS1, CDC20, RAD54B, GMNN, PMF1, GINS1, ANAPC1, CEP76, SASS6, CENPW, HELLS, DKC1, CEP152, HMGB3, H2AZ2, FANCM, MAGOHB, C4orf46, SPAG5, SGO2, SRSF2, CDKN3, RAD1, BRIP1, CENPP, DLGAP5, SMC4, SHCBP1, CENPI, ALYREF, ITGB3BP, AURKB, CENPU, POLE2, TIMELESS, C9orf40, EXOSC2, RMI1, TIPIN, ASPM, FOXM1, PARPBP, TTK, ASXL1, CHAC2, PARP1, FEN1, USP1, INCENP, CSE1L, DCLRE1B, MIS18BP1, FANCI, HAUS8, MSH6, CLASP2, INTS7, KLHL7, LMNB2, TUBB, SLF1, PPAT, RUVBL1, PIMREG, CENPQ, FANCD2, NEIL3, GINS3, MPHOSPH9, RNASEH2A, PLK1, KIF2C, GINS2, UNG, SPC25, RMI2, SGO1, RFC3, MAD2L1BP, PHF19, MCM4, CDC25A, RRM2, TTF2, PLK4, MIS18A, MCM8, MKI67, CENPF, MTFR2, TPX2, NCAPH, NDC80, ANP32E, DSN1, WDR76, MELK, BUB1, VRK1, ANLN, NUP205, RCC2, PA2G4, ZW10, SEH1L, DTYMK, TCF19, RAD51, KPNB1, CDC25C, DUT, CEP55, KIF18A, NEMP1, KIF11, MCM10, CHEK2

Column: 1471-2121-13-15-S2.xls-Sheet1-Centromere_kinetochore_proteins_also_annotated_in_GO
Caption: compared our list of human centromere/kinetochore proteins to annotations in Gene Ontology (GO) (http://www.geneontology.org/) [**2**]  Additional file 2 Table S2. Comparison of the centromere/kinetochore list compiled in this work with GO annotated centromere/kinetochore genes  Click here for file
Genes (125): CENPT, PPP1CC, PSEN1, TPR, SPC25, DCTN3, SKA1, DYNC1LI1, NCAPD3, CLASP1, CBX5, MIS18BP1, CTCF, NDC80, BUB1B, SKA3, DNMT1, CLASP2, CENPK, SKA2, CBX1, SEH1L, PMF1, SPAG5, CENPF, PPP2CB, APC, PLK1, STAG2, KNL1, CBX3, PPP1R12A, NDEL1, KIF2B, CENPU, NUP43, AURKC, NUP160, BUB1, DYNC1H1, CENPC, ZWINT, DYNLT3, SPDL1, NUP85, BIRC5, OIP5, SIN3A, MAD1L1, ZW10, NUF2, MIS18A, XPO1, CENPO, SMC1B, NOAZFP, SEC13, SGO2, CENPI, BOD1, CCNB1, ERCC6L, RANGAP1, TEX14, CENPN, NUP107, CENPB, CENPA, CENPV, INCENP, DNMT3B, AHCTF1, PPP2R5A, LRWD1, SPC24, HJURP, PAFAH1B1, DCTN2, KIF2C, RCC2, PPP2R1A, KNTC1, PSEN2, SGO1, PPP2R5C, CENPQ, PINX1, NSL1, RACGAP1, SUV39H1, CENPH, ITGB3BP, CENPL, NUP98, CLIP1, CHAMP1, NUP37, STAG3, NDE1, PPP2CA, REC8, TP53BP1, KAT2B, ZWILCH, CDCA8, STAG1, CENPE, NEK2, ORC2, RAD21, BUB3, MAD2L1, SUMO3, SMC1A, DCTN1, PBRM1, DSN1, NUP133, CENPM, AURKB, CENPP, CENPW, MIS12, DYNC1I1, SMC3

Column: 1471-2121-13-15-S2.xls-Sheet1-Centromere_kinetochore_proteins_NOT_annotated_in_GO
Genes (68): MEAF6, EP300, PPP2R5E, AJUBA, SMURF2, PRP4K, CDC20, PPP2R5B, TUBGCP2, MAPRE1, SMC4, BRCA1, ACTR1A, RNF8, RASSF2, MBD2, MBD1, KANSL1, ZNF397, MAPK3, PHF2, NUDC, ANAPC10, FBXO28, SPOUT1, ANAPC16, CDC16, SMC2, NCAPH, BMI1, PPP2R5D, PEBP1, SUPT16H, MAD2L1BP, NUDCD3, PHF6, ANAPC1, CDC27, ORC6, SUMO2, RANBP2, CHD1, HDAC2, NCAPG, HDAC1, TRIP13, RAE1, TOP2A, MECP2, CFDP1, SSRP1, ATRX, GPATCH11, PSRC1, MOB1B, KAT8, DIAPH3, NCAPH2, NUDCD2, DDB1, NCAPG2, PPP2R1B, PARP2, TTK, MAPK1, DVL2, ZNF276, PARP1

Column: 1471-2121-13-15-S2.xls-Sheet1-GO_annotated_Centromere_kinetochore_proteins_without_experimental_evidence
Genes (115): DNAH10, DNMT3A, KIF13B, KIF19, KIF20B, RNF4, DYNC1I2, POGZ, DNHD1, KIF5B, RB1, DNAH8, KIF27, RBBP7, KIF5A, KIF4B, KMT5B, KIF1A, DNAH6, BAZ1B, MLH3, DYNC2H1, CDC42, HELLS, TIGD5, KIF3C, KLC2, CSNK1A1, IKZF1, KIF7, RBBP4, HASPIN, TIGD3, RUVBL1, DNAH14, KIF26B, KIF16B, AXIN2, STARD9, KIF18A, TIGD1, KIF5C, DAXX, KLC1, KIF9, MSH3, KIF12, DNAH1, KIF25, KIF22, CREBBP, SS18L1, KIF17, CTNNB1, MSH2, DNAH12, TNKS, DNAH17, SENP6, KIF1B, DYNLRB1, KIF1C, MKI67, KMT5C, KIF20A, SEPTIN7, KIF26A, CDK1, KLC3, KIF24, KIFC1, DNAH9, NPHP3, KIF13A, DNAH7, TIGD7, DAPK3, KIFC3, RSF1, KIFC2, SUV39H2, KIF4A, KLC4, KIF14, DNAH3, KIF3A, KIF21B, KIF15, KIF2A, DSCC1, KIF6, DNAI2, KIF21A, KIF23, H4C6, ECT2, KIF18B, APPBP2, TIGD2, DNALI1, DNAH2, DNAL4, DNAH11, TIGD6, SEPTIN6, JRKL, DNAH5, KIF3B, DYNLRB2, KIF11, SUGT1, NPM1, TIGD4, SMARCA5, BBS4

Column: 1471-2121-13-15-S6.xls-Sheet1-Genes_shared_by_Gene_Sorter_and_CoExPress_Searches
Caption: The genes co-expressing with **6**  Additional file 6: Table S6. Genes co-expressing with the 64 core centromere/kinetochore components in both Gene Sorter and CoExSearch searches. Highlighed genes were experimentally tested in this work  Click here for file
Genes (122): TOPBP1, RACGAP1, FANCI, BRCA2, MKI67, CDCA5, RNASEH2A, TFDP1, DHFR, MCM3, UBE2T, ZWINT, MAD2L1, TTF2, MTFR2, GMNN, POLE3, SGO2, CENPE, NCAPG, CTPS1, TOP2A, CHEK1, KIF4A, RFC4, HYLS1, NSD2, CKS1B, DTYMK, PLK4, TIMELESS, CCNB1, AURKA, KIF14, CENPA, SMC4, NUF2, CDKN3, TMPO, MCM2, TTK, HJURP, CCNA2, NCAPH, DLGAP5, PCNA, CDCA4, NCAPD2, LRR1, MELK, CKS2, NDC80, CCNE2, CDK2, GINS1, RFC5, SACK1D, H2AZ1, CKAP2L, DUT, NUP205, PARPBP, STIL, DEPDC1, SPC25, TYMS, GMPS, CDC7, CEP55, FANCD2, TRIP13, OIP5, LMNB1, CENPF, RANBP1, RFC3, POLE2, MCM6, TSR1, NEK2, KIF2C, ZWILCH, FOXM1, ANAPC1, CKAP2, ORC6, CCNB2, BUB1B, CCT5, PBK, KIF20A, KNTC1, ARHGAP11A, KIF11, DTL, DBF4, PRC1, PLK1, NUP155, CDC25A, KIF18A, KLHL7, CENPU, BRIP1, TPX2, RRM1, SPAG5, CDCA8, SMC2, NUSAP1, KPNA2, KIF22, KIF15, PPAT, CDC25C, ASPM, EZH2, CDC6, MCM4, EXO1, BUB1, KIF23
